Gene lists read by software from the paper's tables and supplementary files (Rummagene). Names were converted to human gene symbols, whatever the organism studied; row order is not kept.

Genes (1401): A2M, AAMP, AAR2, AARS1, AASDH, ABCA10, ABCA12, ABCA13, ABCA2, ABCA5, ABCA6, ABCA8, ABCC12, ABCC2, ABCC6, ABCG4, ABHD12, ABRAXAS2, ACACA, ACAD10, ACP4, ACSM1, ACSM5, ACTN1, ACVR1, ADAM28, ADAM29, ADAMTS10, ADAMTS12, ADAMTS20, ADAMTS7, ADCY5, ADGRA2, ADGRD1, ADGRF1, ADGRG4, ADI1, ADNP, ADNP2, ADPRHL1, AFM, AGAP3, AGBL3, AGFG2, AGRN, AGXT, AGXT2, AHNAK2, AIFM2, AIPL1, AKAP1, AKAP11, AKAP12, AKAP13, AKAP4, AKR1C4, ALKBH2, ALOX15, ALOX15B, ALPG, ALPK1, ALPK2, ALS2, AMOTL1, AMTN, ANK2, ANKRD12, ANKRD22, ANKRD34B, ANKS1A, AOC3, AP1AR, AP3B1, AP4M1, APAF1, APMAP, APOB, APOBEC1, APOBEC3B, APOBEC3D, APOL1, AQP7, AQR, ARAP3, ARFGAP3, ARFRP1, ARHGAP1, ARHGAP11A, ARHGAP30, ARHGAP36, ARHGEF4, ARHGEF6, ARPP21, ARRDC4, ARSK, ASH2L, ASIC3, ASTE1, ASXL2, ATG12, ATG2A, ATM, ATP10A, ATP13A2, ATP13A3, ATP1B4, ATP2B2, ATP7B, ATRIP, ATXN7, AURKAIP1, AXIN1, AXIN2, BAIAP3, BANK1, BAZ2B, BBS9, BCLAF1, BCR, BFAR, BIRC3, BIRC6, BLTP2, BLTP3A, BMP2, BMP7, BMP8A, BPIFB1, BPTF, BRAT1, BRD3, BRD7, BRI3BP, BRPF3, BRWD1, BSCL2, BTBD3, BTC, BTG4, BTN2A1, BTN2A2, BTN3A1, C10orf67, C1orf105, C22orf23, C22orf31, C2CD5, C6, C8A, C8orf34, C9orf43, CA10, CAAP1, CACHD1, CACNA1G, CAD, CADM1, CAMSAP3, CARMIL2, CARMIL3, CARS1, CASP5, CATSPER2, CATSPERD, CATSPERG, CBLL1, CCDC13, CCDC136, CCDC138, CCDC14, CCDC171, CCDC30, CCDC60, CCDC62, CCDC7, CCDC77, CCDC80, CCDC83, CCDC9, CCL1, CCN1, CCN2, CCT3, CCT6A, CCT8, CD109, CD2, CD40, CD8B, CDADC1, CDC20, CDC25B, CDC27, CDCP2, CDH23, CDH26, CDH3, CDH4, CDK18, CEACAM8, CELSR1, CEMIP, CEP112, CEP152, CEP85, CERS4, CFAP43, CFAP57, CFAP58, CFAP61, CGNL1, CHAC1, CHAT, CHI3L1, CHIT1, CHL1, CHPF2, CHRND, CHST12, CHTF18, CIAO3, CIDEB, CILP, CIMAP1D, CIMAP2, CIP2A, CIRSR, CLCA2, CLCN6, CLEC6A, CLMN, CLPB, CLSTN2, CLTCL1, CMC1, CMTR2, CNDP2, CNGA3, CNGA4, CNTLN, CNTN6, CNTRL, COG5, COL12A1, COL19A1, COL22A1, COL26A1, COL4A5, COL5A2, COL6A3, COL9A3, COLEC12, COLGALT1, CORO2B, CORO6, CPA3, CPA6, CPLX3, CPNE1, CPNE3, CPOX, CPSF4, CPXM1, CRACD, CRAMP1, CRBN, CREBBP, CROCC, CRY1, CRYGA, CSAD, CSF3R, CSGALNACT1, CSMD2, CSNK1G1, CSRNP2, CTBP2, CTSL, CTSW, CTTNBP2, CUBN, CUX2, CWH43, CXCL2, CYB5B, CYB5D1, CYP11B2, CYP2A13, CYP2A6, CYP2D6, CYP2E1, CYP3A43, CYP4F2, CYP4F3, CYP4V2, DAPL1, DBNL, DCAF6, DCAF8L1, DCANP1, DCP2, DCPH1, DCST2, DCSTAMP, DDHD1, DDO, DDX49, DDX54, DEFB119, DENND4C, DHTKD1, DHX15, DKKL1, DLGAP5, DMBT1, DMKN, DNAH10, DNAH17, DNAH2, DNAH3, DNAH5, DNAH9, DNAI4, DNAJC24, DNASE1, DNASE2, DNHD1, DOCK1, DOCK5, DOCK8, DOK3, DOP1B, DPH1, DRC8, DRGX, DSE, DSG4, DST, DUSP29, EDEM1, EDIL3, EFHD1, EFNB1, EGFLAM, EHBP1, EIF3B, EIF5AL1, EMC9, EME2, EMILIN2, EML4, EML5, ENG, ENPP3, EP400, EPB42, EPHA4, EPRS1, EPS8, EPX, ERAP2, ERCC6, ERGIC1, ERMARD, ERP29, ERVFRD-1, ESPN, ESS2, ETV4, ETV6, ETV7, EVC2, EXO1, EXOC1, EXOG, EXOSC3, FAIM2, FAM110A, FAM111B, FAM120B, FAM153A, FAM161A, FAM170B, FAM177A1, FAM53A, FAM86B1, FAN1, FANCF, FANCM, FASTKD4, FAT2, FBN1, FBN3, FBXO27, FCAMR, FCGBP, FCGR3A, FCN2, FDXACB1, FDXR, FGD1, FGD2, FGFR3, FGL1, FKBP10, FLG, FLNB, FLRT2, FMN1, FMN2, FN3K, FNDC1, FNIP2, FOLH1, FOLR3, FOXD4L1, FRAS1, FREM2, FRG1, FRMD5, FRMD6, FTO, FURIN, FUT2, FUT3, FYB2, FZD2, GAA, GABPB1, GABRG3, GAK, GAS2L3, GBP2, GCN1, GDI2, GGTLC1, GH1, GINS2, GJA9, GJB4, GLB1L, GLB1L2, GLI3, GLI4, GLIPR1L1, GLIPR1L2, GLIS3, GLP2R, GLYCTK, GMIP, GNB1L, GNB3, GOLGA2, GOLGA3, GOLGA4, GOLIM4, GPATCH4, GPC1, GPC5, GPLD1, GPNMB, GPR137B, GPR162, GPR179, GPR180, GPR55, GPRC5A, GRAMD1B, GRHPR, GRIN3A, GRIP1, GRK5, GRXCR2, GSDMD, GSTO1, GULP1, GYPC, H4C1, H4C13, HACL2, HADHA, HAUS5, HBG1, HBQ1, HCAR2, HCAR3, HCK, HDHD3, HECTD4, HELZ, HEPHL1, HERC2, HERC6, HESX1, HIPK1, HLA-DRB5, HNF1B, HNRNPCL1, HPSE2, HR, HRNR, HS1BP3, HSP90AB1, HSPA2, HSPG2, HTR3E, IBSP, ICA1L, ICAM1, IDE, IDI2, IFIT1, IFNA2, IFNA7, IFNA8, IFT140, IFT172, IFT52, IFT56, IFT70A, IFT74, IGBP1, IGFN1, IGSF1, IGSF10, IGSF22, IGSF8, IL12A, IL12B, IL12RB1, IL17RC, IL20RA, IL22RA1, IL3, IL6ST, INO80D, INPP5F, INSYN2B, INTS10, INTS7, INVS, IQCB1, IQCN, IRAK2, IRF2BP2, IRF3, IRS1, ITGA1, ITGA3, ITGB2, ITIH4, ITLN1, IYD, JAK2, KANK1, KANK3, KBTBD4, KCNA1, KCNH3, KCNH4, KCNK1, KCNK13, KCNQ2, KCTD18, KCTD20, KCTD3, KIAA0513, KIAA2013, KIF12, KIF16B, KIF17, KIF20A, KIF20B, KIF21A, KIF23, KLF7, KLHL1, KLK4, KLK9, KLRC1, KMT2C, KNDC1, KRABD2, KRCC1, KRT2, KRT20, KRT27, KRT36, KRT37, KRT5, KRT72, KRT78, KRT83, KRT84, KRTAP10-1, KRTAP10-11, KRTAP10-2, KRTAP13-2, KRTAP19-2, KRTAP19-6, KRTAP9-1, KRTAP9-4, KRTAP9-9, L3MBTL2, L3MBTL4, LAD1, LAG3, LAMA5, LAMB1, LAMB3, LAMC1, LAMC3, LARP4B, LARS1, LBP, LBR, LCA5L, LCMT2, LDHAL6A, LENG1, LENG8, LHX2, LIG3, LIG4, LILRB1, LILRB2, LIMCH1, LIPA, LIPE, LMO2, LMO7, LMTK1, LPA, LPIN3, LPL, LRCH4, LRP1, LRP11, LRP1B, LRP2, LRRK1, LRRN2, LUZP2, MACF1, MAD2L1, MAGEA8, MAGEC1, MAMDC2, MAMDC4, MAML1, MAN2B1, MAP1A, MAP2K3, MAP3K19, MAP3K6, MAP4, MAPKBP1, MARCHF6, MARCHF7, MARCO, MAX, MBD4, MC2R, MCAM, MCF2L2, MCM10, MCM3AP, MCM6, MCOLN3, MCTP2, MDM4, ME1, MED12L, MED26, MEFV, METTL23, METTL25, MFAP1, MFAP5, MGAT4B, MICAL2, MICALL2, MISP, MKI67, MKKS, MLLT6, MLPH, MLXIPL, MMP1, MMP15, MMS19, MOAP1, MOGAT1, MON1A, MPHOSPH10, MPP3, MRM2, MRNIP, MROH1, MROH2B, MRPS10, MRPS14, MRPS18A, MRPS28, MS4A6A, MSH4, MSR1, MSS51, MT1B, MT3, MTFR2, MTG2, MTPAP, MTR, MTTP, MUC12, MUC16, MUC17, MUC20, MUC3A, MUC4, MUC5B, MUC6, MUTYH, MVP, MX2, MYBPC3, MYCT1, MYEF2, MYEOV, MYH15, MYH2, MYH4, MYH9, MYO3A, MYO7B, MYO9A, N4BP2, NAALADL1, NAIP, NAT2, NBAS, NBPF10, NBPF3, NCK1, NCMAP, NCOR1, NDUFAF2, NDUFB1, NEB, NECTIN1, NEK5, NELL1, NEUROD6, NFAT5, NHERF1, NHP2, NIBAN1, NIPSNAP3A, NLE1, NLRP11, NLRP14, NLRP2, NME5, NMNAT2, NOB1, NOC2L, NOL11, NOL6, NOP2, NOP53, NOP56, NOTCH2, NPAS4, NPAT, NPHS1, NR2C2, NRAP, NRG1, NRXN1, NSDHL, NSUN4, NTF3, NUBP2, NUMA1, NUP133, NUP153, NUP42, NUP85, NXPE4, OAS3, OBP2A, OBSCN, OPN3, OR10A5, OR10G7, OR10G8, OR10G9, OR11H6, OR14K1, OR1G1, OR1J1, OR1J2, OR1M1, OR2AE1, OR2D3, OR2G3, OR2G6, OR2L2, OR2M3, OR2T10, OR2T4, OR2T5, OR2V2, OR2W3, OR3A1, OR4C46, OR4D11, OR51A2, OR51A4, OR52A5, OR52E2, OR52W1, OR56B4, OR5D18, OR5J2, OR5M3, OR5P3, OR6N1, OR6S1, OR7A10, OR7G3, OR8B12, OR8D4, ORC3, OS9, OSBPL7, OSMR, OTOF, OXCT2, P2RX7, P4HA3, PABPC1, PABPC3, PADI2, PADI4, PAF1, PALB2, PAM, PAPOLG, PARP16, PAX1, PBOV1, PCARE, PCDH9, PCDHA2, PCDHA4, PCDHA7, PCDHA8, PCDHB10, PCDHB11, PCDHB16, PCDHGB4, PCGF2, PCMTD1, PCNT, PCSK5, PDCD11, PDE11A, PDE4B, PDE4DIP, PDPR, PDZD2, PELI2, PEMT, PER1, PFAS, PGBD3, PHC2, PHEX, PHF11, PHF20, PHF21A, PHKA1, PHKB, PHPT1, PI15, PI16, PIGR, PIGS, PIGT, PILRA, PITPNM1, PIWIL3, PKD1, PKD1L2, PKD2L1, PKDREJ, PKHD1, PKN1, PKN3, PKP1, PLA2R1, PLCB3, PLCG2, PLCL2, PLEKHN1, PLIN2, PLS3, PLXNA2, PLXNB2, PMFBP1, PMPCB, PMS1, PNMA5, PNPLA3, PNPLA8, POGZ, POLQ, POLR3A, POLR3B, POMT1, PON1, PPARGC1A, PPEF2, PPIC, PPL, PPP1R16B, PPP1R35, PPP2R1B, PPWD1, PRAMEF1, PRAMEF11, PRAMEF12, PRAMEF2, PRB4, PRDM15, PRDM4, PRIMPOL, PRKACB, PRKDC, PROZ, PRPF3, PRR19, PRR5, PRSS16, PRSS27, PRSS3, PRTFDC1, PRUNE2, PRX, PSD2, PSG3, PSG4, PSG5, PSG8, PSG9, PSKH2, PSMB11, PSPH, PTCHD3, PTGER3, PTK2, PTPN13, PTPN23, PTPN9, PTPRD, PTPRR, PTX3, PTX4, PUM1, PUM3, PUS7L, PWP2, PYHIN1, PZP, RAB11FIP3, RAB11FIP4, RAB3GAP2, RAB40A, RAB5A, RABEP1, RAD51, RAD52, RALBP1, RAPGEF6, RASSF4, RASSF6, RBM12B, RBM19, RBM43, RBMX, RBMXL1, RBP4, RCBTB1, RCOR2, RCSD1, RECQL, RELN, RELT, RESF1, REST, RETSAT, REV3L, RFPL3, RFT1, RFX4, RHBDL2, RHOU, RHPN2, RIF1, RIMOC1, RIT1, RNASEH2B, RNF125, RNF157, RNF213, ROBO4, RP1L1, RPA1, RPE, RPH3A, RPL13A, RPL3L, RPRD2, RRAS, RRH, RRM1, RRP1B, RTN4, RTP1, RUBCN, RUNX2, RYR1, RYR2, SAA2, SACK1C, SACS, SAMD11, SAMD13, SAMD9L, SBNO2, SCARB2, SCMH1, SCN10A, SCN4A, SCN9A, SCRIB, SCUBE2, SDCBP, SDHA, SDK1, SDR42E1, SECTM1, SEMA4D, SEMA6C, SEPTIN4, SERINC2, SERPINA12, SERPINA3, SERPINB8, SERPINF1, SERPINI2, SF3B1, SH2D3C, SH3BP2, SHANK2, SHOC1, SIGLEC1, SIGLEC10, SIGLEC12, SIGLEC14, SIGLEC16, SIGLEC6, SIGLEC8, SIPA1L2, SIRPB2, SIRPG, SKIL, SLA2, SLC10A5, SLC11A1, SLC12A3, SLC12A6, SLC17A1, SLC22A10, SLC22A11, SLC22A14, SLC22A25, SLC24A5, SLC25A39, SLC25A5, SLC26A11, SLC26A7, SLC26A9, SLC27A3, SLC27A6, SLC2A7, SLC35B3, SLC39A4, SLC39A5, SLC46A2, SLC4A1, SLC5A10, SLC5A3, SLC5A5, SLC6A18, SLC6A5, SLC75A1, SLC7A13, SLC7A3, SLC9C1, SLC9D1, SLCO1C1, SLCO5A1, SLF2, SLK, SMCO3, SMPD1, SMTN, SMTNL2, SMYD2, SNX29, SNX31, SON, SPAG5, SPAG8, SPATA13, SPATA21, SPATA31A6, SPDL1, SPG11, SPHKAP, SPIC, SPTBN1, SPTBN2, SPTY2D1, SRCAP, SRRM2, SSBP1, SSH2, SSR4, SSTR4, ST3GAL1, ST6GALNAC6, ST8SIA2, STAB2, STIL, STIMATE, STK31, STOML2, STON1, STRC, STX5, SULT1A1, SULT1C2, SULT1C3, SUMO3, SUN2, SUPV3L1, SURF2, SUSD5, SUZ12, SV2B, SYN3, SYNDIG1, SYNE2, SYNGR4, SYNM, SYT10, SYT12, SYT14, TAAR5, TACC2, TACC3, TAF1C, TAF6L, TAF7, TAS2R30, TAS2R31, TAS2R42, TAS2R43, TATDN2, TAX1BP3, TBC1D23, TBCC, TBL3, TCEAL5, TCHH, TCTN1, TDP1, TDRD6, TEAD3, TECPR2, TEKT5, TELO2, TENM4, TEP1, TET1, TET3, TEX2, TFF1, TFF3, TGFBR3, TGM4, THOC6, THSD7B, TIGD3, TIGD7, TIMM44, TIRAP, TLDC2, TLL2, TLR1, TLR6, TMC1, TMCO4, TMEM161A, TMEM171, TMEM175, TMEM176B, TMEM245, TMEM260, TMEM54, TMEM59, TMEM63B, TMEM94, TMPRSS11D, TMPRSS15, TMX2, TMX4, TNC, TNFAIP3, TNFRSF8, TNIP3, TNN, TNP2, TNS1, TNS2, TOM1L2, TOX4, TPO, TPSD1, TRAPPC2L, TRAPPC9, TREML2, TRIM28, TRIM32, TRIM38, TRIM5, TRIM6, TRIM60, TRIM68, TRIM9, TRMT61B, TRMU, TRPM4, TRPM5, TRPM6, TSEN54, TSHR, TSHZ1, TSLIG3C, TSNAXIP1, TSPEAR, TSPYL5, TSSK1B, TTC31, TTC39B, TTF1, TTLL9, TTN, TUBA1C, TULP4, TXNIP, TYRO3, TYROBP, TYW5, U2AF1L4, UBA7, UBASH3A, UGGT1, UGGT2, UGT1A3, UIMC1, UMOD, UMODL1, UNC5C, UNC5D, UNC79, UPK1B, USP31, USP35, USP47, USP6, USPL1, UTP20, UTP25, UTRN, UTS2B, VAT1L, VAX2, VCX2, VIPAS39, VIRMA, VNN2, VPS13A, VPS13C, VPS41, VTA1, VWA2, VWDE, VWF, WASHC4, WBP1, WDFY4, WDHD1, WDR19, WDR73, WDR87, WDR93, WEE1, WIZ, WNK4, WNT5B, WT1, WWC1, XIRP1, XKRX, XRCC3, XRRA1, YBX2, YES1, YTHDF2, ZAN, ZBTB21, ZBTB25, ZBTB38, ZBTB4, ZBTB44, ZBTB49, ZC3H3, ZDHHC11, ZDHHC16, ZFAT, ZFHX3, ZFP62, ZFPL1, ZGRF1, ZIM2, ZMAT1, ZNF121, ZNF141, ZNF142, ZNF155, ZNF175, ZNF177, ZNF18, ZNF197, ZNF224, ZNF225, ZNF226, ZNF23, ZNF233, ZNF235, ZNF267, ZNF28, ZNF286A, ZNF35, ZNF415, ZNF425, ZNF440, ZNF442, ZNF444, ZNF491, ZNF496, ZNF506, ZNF527, ZNF559, ZNF574, ZNF582, ZNF584, ZNF594, ZNF639, ZNF665, ZNF699, ZNF766, ZNF768, ZNF782, ZNF813, ZNF816, ZNF821, ZNF827, ZNF829, ZNF83, ZNF831, ZNF862, ZNF878, ZNRF3, ZSCAN1, ZSWIM2
Column: acel0013-1087-sd2.xlsx-Table_1-Gene_Name
Caption: Table S1 Variants of unknown frequency and of frequency ≤1% in HAPMAP CEU or 1000G CEU when HAPMAP frequency was not available, identified in at least 1 of the 7 sequenced individuals in Families A, B and C.Table S2 Genes that contain rare functional variants shared among all the members of each family.Table S3 Genes that contain rare functional variants shared between two of the three families

Genes (82): ABCA8, ABCG4, ADGRA2, AGXT, AKAP13, ALPK1, APOB, ATG12, BPTF, CCDC13, CDC27, CSAD, CXCL2, CYP4V2, EHBP1, ENPP3, ESPN, FGD1, FNIP2, FRG1, GBP2, GOLIM4, HBG1, HDHD3, HSPG2, IGSF1, IGSF10, KANK3, KCNK13, KIF17, KLK4, KRT2, KRTAP13-2, LAMC3, LIMCH1, LMTK1, MAMDC4, MAP3K6, MOAP1, MUC16, MUC6, NBPF3, NCMAP, NRG1, NUP85, OR14K1, OR2G3, OR2G6, OR2L2, OR2T10, OR2T4, OR4C46, PCMTD1, PHEX, PKDREJ, PNMA5, PPARGC1A, PRAMEF11, PRAMEF12, PRAMEF2, PRSS27, PRSS3, PRUNE2, RAB40A, RETSAT, RNF157, SHOC1, SLC26A11, SUSD5, TAS2R31, TBC1D23, TLR6, TMCO4, TRMU, TUBA1C, UGGT1, UNC79, UPK1B, ZBTB25, ZNF197, ZNF496, ZNF83
Column: acel0013-1087-sd2.xlsx-Table_2-Family_A

Genes (176): AARS1, ABCA13, ABCC12, ALPK2, APOB, ARFGAP3, ARRDC4, ATP10A, BBS9, BCLAF1, BMP2, C9orf43, CACHD1, CADM1, CCDC138, CCDC77, CCDC83, CCDC9, CD109, CD40, CDC27, CDH3, CHL1, CHRND, CILP, CIMAP1D, CLMN, CLPB, CLSTN2, CNGA4, COL22A1, COL6A3, CORO2B, CRY1, CTBP2, CTSL, CYB5B, DHTKD1, DMBT1, DNHD1, EDEM1, EP400, EVC2, EXOC1, EXOSC3, FAIM2, FAM110A, FBN3, FLG, FRAS1, GDI2, GGTLC1, GLIPR1L2, GNB3, GPATCH4, GSDMD, HADHA, HERC2, HERC6, HS1BP3, HTR3E, IGSF10, IGSF22, IL12A, IL17RC, KANK3, KBTBD4, KCNA1, KCNK1, KCTD3, KLK4, KRT5, KRT83, LCMT2, LENG8, LIG4, LRRN2, MAGEC1, MAP2K3, MARCO, MCF2L2, MCM3AP, MED12L, MICAL2, MLXIPL, MMP1, MROH2B, MUC16, MUC6, MUTYH, N4BP2, NEUROD6, NIPSNAP3A, NLRP14, NOB1, NOL6, NPAT, NR2C2, NSUN4, OBSCN, OR52W1, OR5P3, OR7A10, OSMR, PABPC1, PARP16, PCMTD1, PCNT, PCSK5, PELI2, PER1, PI15, PKD1L2, PKD2L1, PKN1, PLCL2, PMFBP1, PPEF2, PRPF3, PRSS3, PRUNE2, PRX, PTPRR, PWP2, PZP, RAB5A, RAD52, RBMX, RBMXL1, RHOU, RHPN2, RRAS, SAA2, SBNO2, SECTM1, SIGLEC10, SIGLEC14, SIGLEC6, SLC12A3, SLC25A5, SLC9D1, SON, SSTR4, SULT1C3, SUN2, SURF2, SYN3, SYNDIG1, SYNE2, TCHH, TECPR2, TET1, TIGD3, TLR1, TLR6, TMC1, TMEM175, TRAPPC9, TREML2, TRMT61B, TRPM4, TRPM5, TRPM6, TSPEAR, UNC5C, USP35, VCX2, VPS13A, VWF, WDR19, XRRA1, ZBTB49, ZNF142, ZNF444, ZNF83, ZNRF3
Column: acel0013-1087-sd2.xlsx-Table_2-Family_B

Genes (179): ABCC2, ACACA, ACSM5, ACVR1, ADAM28, ADAM29, ADAMTS12, ADCY5, ADGRA2, ADI1, AGBL3, AHNAK2, AKAP1, AKAP13, AOC3, APOB, APOL1, ARPP21, ATG2A, ATP13A3, ATP2B2, BANK1, BRD3, BTN2A2, BTN3A1, C22orf31, CAD, CAMSAP3, CARS1, CCDC80, CCDC83, CCDC9, CCN1, CCT3, CD40, CDC27, CDH23, CHI3L1, CIDEB, CIP2A, CORO6, CPA3, CPNE3, CSMD2, CYP2D6, CYP3A43, DCPH1, DLGAP5, DNAI4, EPB42, EPRS1, ERGIC1, ESS2, FAM111B, FAM120B, FAM161A, FAT2, FLG, FLNB, FLRT2, FMN1, FMN2, FREM2, FRMD6, FUT3, GABRG3, GLB1L, GRAMD1B, GRIP1, GRK5, HBG1, HELZ, HLA-DRB5, HSPA2, IFT172, INSYN2B, IRF2BP2, ITIH4, IYD, KLK4, KMT2C, KRT27, KRT37, KRT72, LAG3, LAMB1, LBP, LIMCH1, MAD2L1, MAMDC2, MAP3K19, MAP4, MBD4, MICALL2, MRNIP, MRPS14, MRPS28, MUC16, MUC6, MYH15, MYH9, NBPF10, NCK1, NCOR1, NLE1, NLRP11, NME5, NMNAT2, NSDHL, OR2AE1, OR6N1, OR6S1, OR8D4, OS9, OTOF, PABPC1, PADI2, PCDHA4, PCDHA7, PCGF2, PCMTD1, PIGR, POGZ, POLQ, PRB4, PRPF3, PRR5, PRUNE2, PSG5, PSKH2, PTCHD3, PTGER3, PTX3, RAD51, RBMX, RBMXL1, RPRD2, RRP1B, RTP1, SAA2, SCN9A, SERPINI2, SF3B1, SIGLEC10, SIRPB2, SLA2, SLC12A6, SLC25A5, SLC27A3, SLC7A13, SLCO5A1, SLF2, SLK, SMTN, SRCAP, STRC, SUPV3L1, TACC2, TAS2R31, TDP1, TFF1, TGFBR3, TMEM176B, TNN, TRIM28, TRIM68, TRPM4, UBA7, UNC5D, USP31, UTP25, VCX2, WASHC4, WBP1, WDR73, WNT5B, ZIM2, ZNF582, ZNF639
Column: acel0013-1087-sd2.xlsx-Table_2-Family_C

Genes (5): IGSF10, KANK3, PRSS3, TLR6, ZNF83
Column: acel0013-1087-sd2.xlsx-Table_3-Family_A_and_B

Genes (5): ADGRA2, AKAP13, HBG1, LIMCH1, TAS2R31
Column: acel0013-1087-sd2.xlsx-Table_3-Family_A_and_C

Genes (13): CCDC83, CCDC9, CD40, FLG, PABPC1, PRPF3, RBMX, RBMXL1, SAA2, SIGLEC10, SLC25A5, TRPM4, VCX2
Column: acel0013-1087-sd2.xlsx-Table_3-Family_B_and_C

Paper: PMC4326919
